Paper: PMC10353998 (part 17 of 25)
Gene lists read by software from the paper's tables and supplementary files (Rummagene). Names were converted to human gene symbols, whatever the organism studied; row order is not kept.

Column: 41467_2023_39965_MOESM12_ESM.xlsx-A5SS_WTvsR634Q-_These_data_were_generated_with_rMATS_turbo_31_package_v4_1_1_with_default_statistics_and_column_naming_
Caption: and exon skipping events 277 compared to 536, respectively, Supplementary Fig. 4g–i, Supplementary Data **9**  Supplementary Data 9
Genes (2195): TRIM6, NSD1, SHPRH, RPUSD3, ZNF761, ZDHHC4, OSGEP, SPRYD3, SMARCA2, BIVM, ITGA3, RPS16, ZNF302, MTARC1, FIP1L1, PPP1R12A, HLA-A, ATP6AP1, HEXD, PFKM, DAPK2, PHKG2, TSC1, OSGEPL1, TOMM5, CTNNB1, EXOSC2, ZNF30, VPS29, RPS15A, ANGPT1, MFAP2, CAPN10, UROD, SLC35A2, PFKP, WDR19, MED12, UBE3A, TSN, ZNF3, TMEM150A, MAN1B1, CDH1, ELF3, SGTA, PHF5A, PRDM10, LAMA1, EGFLAM, POLR2F, UFSP2, BOC, MRPL2, PLPP5, NPIPA1, SDCBP, RAPGEF2, SNRPN, FBXO38, DPH1, TMTC4, CINP, EPB41L2, PPFIBP1, AP4M1, TUBGCP6, AGPAT1, ATRIP, LIAS, EMC4, YWHAE, TADA2A, ABCG1, DEF8, HPS4, MBD5, IRF3, NBPF20, ATP8B3, SNX14, INTS1, ACO1, TSPAN17, CHMP2B, GNAS, NDUFAF7, HEY1, USP32, XPO5, HNRNPC, EIF2D, SETDB1, RPS6KB2, HSP90AA1, BSDC1, PDXDC1, PPP2CB, INO80B, LRRC28, FDXR, PARP6, NEIL2, SELENBP1, ABCC6, CLCN5, TUBGCP4, PSME1, RCN1, POLG, UBAP2L, UBE2I, THOP1, MDP1, PPP2R2A, BCO2, ZSCAN26, BZW2, USP9X, CIAO3, IQCJ-SCHIP1, FKTN, CEP78, OSBPL1A, POLR3H, DLGAP4, MAGIX, PDE4DIP, PLOD3, HSPB7, HIPK1, POLR1C, SUPT7L, CGRRF1, MST1, E2F8, FRMD6, SLC4A7, PTGDS, MLF2, EIF4G1, FAN1, PLCD1, HMGN1, PPP1CA, CERS5, ARHGAP26, MIA2, TACC1, SCRN2, TMEM170A, GORASP2, ECHDC1, AFF2, WIPI2, HFM1, NOL3, BRAF, NR1H3, ATP2C1, ATG4A, U2SURP, CD151, ISY1, TRMT1, WBP1, AKAP9, BICD1, G3BP1, SPATA20, NCOA3, MTO1, DYNC1H1, CNN2, EEF1B2, RPL19, CDK5RAP2, MYO10, IPO4, PAK4, SEMA4G, BLOC1S6, EPB41L3, MAPRE3, FAAP100, ZBTB35, ZSWIM8, KCTD18, WDR31, STPG1, TSC2, NRM, ZFPL1, SLC50A1, HPS5, MRE11, ZKSCAN8, NMRAL1, LZTR1, USP5, FAXDC2, ARHGAP22, RMP64, SMARCA4, RBM8A, ENTPD4, PAQR6, PTPN4, PPFIA2, OBSCN, NPIPB5, GMPPB, TMEM161B, TNNT1, KALRN, MDK, PRRC2C, MECR, GPN3, TMBIM6, INPP4B, SOX6, ERC1, GAA, SH3YL1, MORN2, KDM5C, ZNF664, TRIP12, LARP1, ARHGAP27, MOB4, TPRKB, GOLGB1, ATG4D, CLIP2, NEBL, FTSJ3, ANKHD1, THUMPD2, FAM193A, R3HDM4, EEF1AKMT2, NUDT12, YY1AP1, SULT1A1, C9orf78, BTBD19, SCAPER, RPL21, TMC4, MUC16, SLC25A22, TMED7, ZNF765, RPL7L1, SLC43A2, ARHGEF40, UBE2Z, TPM1, NAP1L1, PCNT, NUBP2, ITGB1, SGCE, KAT6A, TEAD2, GPRASP3, LIMCH1, TEX9, KRT7, PIH1D1, AEBP1, NDUFB10, SRSF5, TCF3, CAB39, TSLIG1, HSD17B12, RAB15, ZNF33A, PIGG, ACAD9, MTHFSD, CNOT4, FASTK, ARL6IP1, TNNI1, ADGRG2, TMEM230, TCEAL1, CASP8, TVP23B, NME3, DLG4, RSRC1, ZNF66, CALCOCO1, IRF2, POLE, ZC3H14, ADCY7, GTF2B, SEC14L2, PLEKHH2, TXNDC9, SETD5, N4BP2L2, BIRC5, GAPDH, ZNF410, RPS19, SUCLG1, EFCAB14, TINAGL1, TECPR1, DDX46, DCTD, VPS28, EPB41, SAMD11, SPEG, RNF25, BLTP1, SHMT2, ADNP2, ELMOD3, SMPD4, PSEN1, PRKAG1, LRP1, POMT1, CTSL, CCDC66, CEP131, MARK2, FKBP2, NIT2, TMEM208, ARIH1, SLC25A19, COPS7A, RPL35A, SUV39H2, ADAM10, CLEC16A, DHFR2, NDUFV2, OGFOD1, ZDHHC13, STK11IP, ADAMTS10, PLEKHB2, DPP7, SH3RF2, POMGNT1, THOC2, MTAP, NHERF4, MTERF4, TIMM50, CEP63, EMC1, JPT1, TARBP2, MRPL9, RPL13A, GDNF, MINK1, TAFAZZIN, LIG1, WDR46, KHDRBS1, DNHD1, MGLL, SNX17, RSRC2, TMEM169, CYLD, AARS1, SUOX, ASAP3, MCOLN3, RBM10, BRSK1, MPP7, RAPGEFL1, ZNF827, ZNF202, RABGAP1L, TRMT11, EPB42, EIF3K, ADAMTS19, PTPA, MERTK, CDC42SE1, RLIG1, ATP7A, EIF3E, EXD3, RPGR, GON4L, MOCS2, APEX1, EPC1, PTPRZ1, LDB2, CHD4, POLR2G, NDUFS8, ATP10B, HAUS5, STX16, STUB1, ZMYM2, TRAPPC2, SUN2, POPDC3, GNPDA1, TAF1, DNAJC17, KIAA0586, MRPL43, ABCD4, ZNF821, EEF1D, SIPA1L2, APOC1, NIPAL1, MGME1, RNF220, SERHL2, MTRR, ISYNA1, RBM3, UBE2N, SZT2, STARD10, EIF2B5, FAM185A, PCCB, TFRC, CCDC159, TMEM218, WDR90, ASPSCR1, DENND4C, DECR2, NACA, ODAD1, INSIG2, SETD2, MARK3, CNOT6, GOSR2, LGALS3BP, PLCE1, FANCI, CARD19, DLST, OPN3, KMT2D, MAPKAPK5, UBE4A, VEGFA, GPI, MID2, PIGA, ANAPC5, GPR107, PARN, TXNDC17, SLX9, KLC1, IFI6, AMACR, DDX56, TDRKH, TMTC3, SRRM1, DRG2, ERBIN, ZNF382, GGA2, TTC14, GSK3A, NAA38, SH3GLB1, DNAJC19, CNTROB, CACTIN, HDAC10, ZCRB1, HECTD4, MYL4, GBF1, CEP41, INTS11, TM6SF1, EPS8L2, AIF1L, GLA, TBK1, SLMAP, LNPK, PKM, IQCB1, SACM1L, MTA3, FLOT1, ZNF195, SMARCD2, ATAD2, CUTA, NEDD8, EIF3I, DAPK1, ABHD3, MYL7, HAUS1, PHYHD1, SELENOW, LIG3, TMBIM4, GSDMB, DUS4L-BCAP29, CLIP1, ZNF610, NCKIPSD, CSTF1, RPS25, ACTG2, LCLAT1, ABCA5, PCBP3, TRPC4, VCF2, MRTFB, FXYD7, DMAC2, PRKCSH, USP48, MEN1, PCM1, NAB1, PDGFRB, IL6ST, LGMN, FHIP1B, CUL4A, SRSF11, TOP6BL, EFTUD2, NUDT16L1, LIN54, EIF4B, FIGNL1, CDK16, PEX5, EYA4, MMP11, CAMK2D, NBPF12, ARFIP2, SFSWAP, SEC11C, TTC21A, ZNF606, AMT, XBP1, ZNF559, HSD17B4, CENPH, PEX1, RABL6, EXOSC10, PHGDH, CRELD1, LMBR1L, LRCH3, NEK11, NUP98, IL17RC, CENPN, PNISR, NRSN2, NTAN1, POLR2J3, ARPP21, CPS1, SSBP4, FLNB, KIZ, U2AF1L4, PPP1CC, FAM171A2, GBP3, SLC12A7, TRAF4, BPHL, ZHX3, MADD, ALDH18A1, RNF150, RABGGTB, RHOC, FAT1, USP54, CLDND1, SRSF7, SCN3B, PVR, NGLY1, MIGA1, RPS3A, WHR1, BAIAP2, HDLBP, UGGT1, RNF146, CCNQ, HSPB1, CCDC14, LMAN2, STK16, DISC1, MYD88, REPS1, PTGS1, PTCD2, IP6K2, LRBA, RWDD3, SREBF1, FERMT1, EML6, ADGRV1, SYNE2, IFI35, COA1, MTERF1, POLD1, CDK5RAP3, KIT, IKZF2, DDX3X, EEF2K, UBE2V1, NFE2L1, BCORL1, GMPR2, BECN1, PHACTR4, COBLL1, STK25, FGFR4, FKBP5, TBL2, PLSCR3, DMAC2L, CSNK2A1, MLF1, C3, PRKRA, FZR1, PLRG1, MFAP4, SKP1, MVD, CSPG5, SMC4, PTCH1, SIRT6, BACC1, TCN2, ZNF740, TRAPPC4, RPAIN, BCAP31, CPNE1, AKAP8L, ALG13, R3HDM1, CHD8, NNT, AKR1A1, PPP6R3, MID1, IRF2BP2, NVL, DPP4, CILK1, CLSTN1, APTX, COG4, PTK7, NRP1, DOC2A, FPGT, CPT2, DAP3, TMEM245, ZZEF1, HMGN3, WDR83, CEMIP, ROBO1, ARHGAP11A, IL4I1, ADAR, MAU2, PARPBP, TEK, SLC44A2, GPSM2, USP37, EFCAB13, AP1S3, AGL, C6orf136, PCYT1A, RANBP3, GSTZ1, MPRIP, ARMH3, RALGDS, PLSCR5, CYTH3, OSBPL2, CXXC1, MRPL21, ZNF493, GTF3C1, NXPE3, CTIF, UCHL1, ST6GALNAC6, IFT56, FBXL12, ZNF384, GGA1, SMARCC2, MOSPD1, SLC25A45, PFN2, CPEB2, FLACC1, TRAPPC11, CS, FBXO9, FANCL, DPY30, AUP1, RNPEP, FAR1, ENPP2, TDP1, CENATAC, TTLL1, GOSR1, SLC38A9, GEMIN2, SPATA6, SIRPA, CELF2, CSPP1, FOXN3, STARD5, LMNA, SPACA6, INPP5F, VPS52, ESYT3, PRPS2, KIF21A, WDR73, NPRL2, CALM3, ARMCX4, NAA60, CLN6, ABCA7, NFS1, PLD2, ZMYM3, DDX1, VCPKMT, DAG1, UBXN1, PPM1K, BPTF, WT1, IRAK4, ABHD17A, PLEKHH1, ATF7, SMG7, AIFM1, MTHFD2, HP1BP3, ENSA, METTL23, MYL3, TACC2, CPT1C, AQP3, ACADVL, ERCC3, CHCHD7, CCNT2, TWNK, CLMN, DIS3L2, SP100, GTF2H2C, MYCBP2, ACTB, GOLGA1, TTI1, PGM3, RASA4, MCM4, TPCN1, ARL16, DST, AKTIP, SNX25, RPL10A, TRH, YIF1B, KAT6B, CDK10, PSMC3, KHSRP, LDB1, BACE2, ATXN2, TRAPPC6B, ZNF461, IGHMBP2, TBCE, ANK3, IFTAP, NCKAP1, ZNF230, EZH2, ZNF652, SSR3, NDUFB8, TMEM258, XPOT, PSMD13, IFT172, RWDD2B, PTK2, AACS, TSR1, GALE, NDRG2, AURKA, HERPUD1, MTMR14, BRF1, PLD3, TMX1, MDM2, C5orf22, CHMP4A, BRWD1, ZNF711, PRDX1, MATR3, FIBP, ADPRM, RABL2A, STK36, VARS1, RCC1, BDH2, IFT22, TLE3, ERAP2, MAP4K4, GLOD4, NEK7, BCL7A, LAMB1, METTL8, CDK18, STAT6, FBXW5, NSD3, SHF, STK38L, CES4A, SF3B1, XPO1, GUK1, U2AF2, ENTR1, UBQLN1, ACOX1, C19orf47, WDR41, CCNG1, DDX41, IRF9, TRMT6, NOP16, ELOVL1, LRRCC1, ZNF229, GSTCD, IREB2, INTS2, CEP95, PNPLA8, MED15, MSTO1, GADD45B, FBXO44, EEF1A1, PARP10, SEC23B, THRB, RPS2, XPNPEP1, GART, NT5C3B, RAP1GDS1, MCTS1, FAM219A, ING5, LRRC75B, SLC36A4, TRERF1, SUMF2, CCDC7, LRRC49, ADAM19, ALKBH6, EEF1G, RNF185, RBIS, BAZ2A, NDRG1, PANK2, CTDSP2, TTLL4, RSL24D1, AUTS2, RNF38, CBFB, TSTD2, KIF22, ZNF544, METTL4, COL6A6, SLC67A2, SH3BP2, WDR91, TRMT10B, EXOG, WASHC5, SMG9, ZNF415, HMG20A, BTAF1, SCRIB, AP1G2, MITF, COPB2, POLE3, MAP3K4, RNF170, TM2D2, BABAM1, CERT1, KDM5D, SMC6, GTF2A1L, ART5, NCK1, TIA1, CUL7, SEPTIN2, ATXN3, USP8, ADISSP, NOL8, NKAPD1, DMPK, ZNF112, ASIC1, CYBC1, RIT1, NAE1, DCUN1D4, NFATC4, TRIM24, OPA1, MINDY2, GATD1, SSH3, PEX19, MIER1, DMKN, ZMYM1, AFG2B, CNKSR1, UNC5D, VCL, PSMD11, FBXO3, SLC25A38, RAI14, TPP2, HNRNPH3, SASH1, UTY, ZSCAN5A, TASP1, GRHPR, DHRS2, CDKN1C, EOGT, MAP2K6, INPP5B, PILRB, SYNGR1, CFTR, HSPD1, SLC37A4, BRWD3, USF1, NDUFA5, COMMD2, ZSCAN25, BCL3, PHRF1, APEH, HSD11B1L, TFG, FLOT2, HAUS4, PECR, SPAG16, G3BP2, PLD5, NFAT5, NT5DC2, KLHL24, UBR3, USP21, CLPX, PTPN13, BCAS3, NECAP2, CNOT8, SEC31A, PCDH18, PEA15, MPI, SALL4, INTS7, HNRNPH1, H2AZ1, ZNF561, IMMT, EPN2, HEMK1, NUMA1, PIGN, BZW1, ATAD2B, PCNX1, MALT1, TRAPPC6A, OS9, NAT9, SMARCB1, ATP7B, NEK3, BLTP2, CCHCR1, CCDC91, ABCB8, IL32, ST3GAL4, KIF2A, FAM219B, PCMTD1, PPP4R3A, UPP1, RSRP1, DPAGT1, EOLA2, SLC41A3, NAALAD2, CFL2, ERAL1, VAMP7, MRPL11, GPRC5C, NR3C1, LCOR, PLEC, PPP1R9A, MYO6, SMARCD3, NFKBIL1, NPC2, RFNG, CENPK, RNF187, SLC39A11, SNRPA, GET1, ASAH1, CDK20, PTMA, PPP1R7, PSME3IP1, GRINA, THOC5, ASH1L, SVIL, SH3TC2, ITPRID2, CDIP1, ESPL1, CIZ1, ZIK1, ZCCHC17, SRRT, ACTL6A, MRPL52, TTLL3, ODF2, TM7SF2, NAA10, PGAP2, PMS1, COMMD4, SPATA7, CTSH, TSEN15, SAFB2, NCOA2, UFD1, HADH, DNASE1, RRAGB, TIRAP, NEDD1, TGFB1, AQR, ZNF528, ELP1, CARD8, PLCD4, DMAP1, AASS, CACNA1C, PROSER3, CIBAR1, LARP7, SPIDR, SLC8B1, ULK3, CLK3, LMBR1, CLEC2D, TOX4, HMGA1, TBC1D8, HYI, RCAN3, ADH5, POLG2, SPTAN1, CAPN1, MRRF, TRIT1, WNK1, TP53I3, PPT1, GARNL3, HARS2, PHYH, PHB2, ARID4A, ACAA2, PPP4C, YBX3, ATOSA, FAM169A, METTL26, VMA12, BUD23, MAP3K9, GAPVD1, ZNF846, VEZT, PYROXD2, HGS, ADAMTS18, TNRC6C, ALG9, ZNF527, RINT1, CAPN2, HSCB, CWC25, FAM91A1, DAB2, FXYD6, FECH, ECI2, CES2, ATXN2L, ZMAT2, B4GALT4, STRADA, CASK, EXOC3, KANK2, TSFM, RGS9, TTC19, ZNF692, ANKRD42, CLTC, FBRSL1, KMT2C, RALGAPA1, MAP3K12, APLF, IKBKB, HEXA, ATP5PO, RPP21, ATG9A, NRP2, DOCK7, PSMC3IP, ANXA2, POMT2, TMEM68, CACNA1H, KTN1, AIRIM, PHC2, SERPINF2, ATP6AP2, HUS1, CHD2, PMPCB, BTN2A2, PARP1, EFR3A, LDAH, MTRF1L, ABCF3, DDX47, CHD9, SLC35A3, NIT1, TCIRG1, UPF1, ZNF135, ST3GAL3, NME7, NEMP1, HTR7, UNC45A, AMPD2, ADAM17, KDM6A, AGER, DCTN2, UBE2T, CIC, RBMS2, HM13, ZNF266, EZH1, MCM8, ZNF280D, RRBP1, MTMR2, ARFGAP2, AGBL5, DVL1, NDUFS3, INTS6L, BCL2L11, FBXL19, RIOK3, HDHD2, KREMEN1, AKT2, POP5, TTC31, INPP4A, SLC4A9, SSX2IP, POLI, ZMYM5, FASTKD2, NADK, CALM2, STARD3, RBMS1, NDUFS1, STARD4, TRO, PARL, LMO3, MFN2, SDHC, CABIN1, SSR2, NONO, ZNF598, ZNF79, TMEM33, SNF8, LYN, RAD51C, COP1, NHEJ1, RCHY1, PHC1, RPSA, BRPF1, SCARB2, MIGA2, PARP2, NMT1, RNF123, NABP1, CNOT2, MYL6, JMJD8, CUL2, CCNDBP1, MLX, COX4I1, P4HTM, RREB1, ADGRL2, TRRAP, KIAA0319L, PUS7, LETM2, THAP5, PODXL, DIMT1, CASP3, ZNF641, STAT2, COL16A1, PTBP2, CTSC, ILF2, NTAQ1, ZNF232, RPS6KA4, ZNF160, CHTF18, PSMA4, SS18, CTNS, CEP295, SIRT5, TAF1D, COXFA4L2, GSKIP, ROCK2, DDX19A, NUB1, SF1, WWC2, CLN3, RAD51AP1, FMNL1, YPEL5, NCDN, ITCH, MICAL1, NFRKB, FXYD5, ETF1, LAMTOR4, ALMS1, SPATA6L, RPLP0, CYB5R5, NFE2L2, DNAJC16, HSF2BP, ZNF276, SNX11, AFMID, PPP2R2D, CHEK2, ALG11, PCDH7, APLP2, HMBS, CHID1, NOP56, SIDT2, CCDC191, PHB1, CHIC2, FGFR2, BRCA1, BEAN1, ZMYND8, HDAC9, DPP3, CCNL1, CEP120, GDAP1, MYO19, MAT2B, NUCB1, EPSTI1, SORBS2, DPM1, MXRA8, ATP6V1D, GCFC2, SNX15, ZNF707, NCBP3, CYREN, ZNF696, AURKB, OSBPL9, SNAPC5, ZNF596, CDV3, CEP104, PAIP1, AMZ2, PARD3, RNF214, CENPT, ZFYVE26, DNAAF3, CALD1, UIMC1, BIRC6, MED22, TXNRD1, DVL2, ZNF559-ZNF177, ENTPD5, PON2, PFDN5, SCFD1, ZNF418, KBTBD2, TGFBR3, NOSIP, MAN2A2, SH3BP1, NTMT1, SLIRP, TRAPPC14, PTPRU, AHDC1, RFC5, GMPPA, TATDN1, SERF2, ENO3, ATP5F1A, PTCD3, PLK4, ADAMTSL5, PDXK, ADGRG1, CDAN1, CNOT1, PLXNB2, MYO9A, CBLB, ZNF148, HNF4A, FCF1, HOOK2, MSANTD2, CLIP4, MRPS2, TMF1, INIP, USP42, CLINT1, NBPF3, SPINT1, SLC29A3, BAX, ADGRB2, SOX5, UBXN8, PBX4, CAMK2G, AP5S1, PCID2, PDPN, UBE2H, TNNI3, HNRNPA2B1, RTN2, ZNF621, KRABD4, EPB41L4A, MOV10, RPUSD4, SLC12A4, RIMS1, SMARCA1, RABGAP1, NRG4, ATP13A4, OSBPL3, CCDC88A, GNL3L, CHLSN, GSTK1, NLE1, NR1H4, PPIH, ZFAND1, CLPTM1, POLR2E, GPRASP1, ADSL, USP13, FASTKD4, WIPF2, FNTA, POP4, SRSF1, NADSYN1, RMND5B, NBPF14, DPH7, POLD3, LTBP1, RPS24, STAT3, FUZ, DDX51, UBE2J2, AREL1, KLK13, FCGRT, LMF1, RBCK1, ARMC10, CYB561, TMCO6, SPIN3, RACK1, INTS8, SEMA3B, ZGPAT, NPL, SLC25A3, MLH1, TMEM176A, RPS8, CCDC57, B3GALNT1, MKNK1, TMEM106C, ELMO2, POLR1B, RPL41, POLL, ZC3H11A, ANO9, ZNF207, ZNF879, PRMT1, ANAPC15, CHD3, POFUT2, DUS1L, ARL6IP4, NEURL4, HTT, MICAL2, TENT4B, KRIT1, MAP3K13, OGFOD3, CCDC88B, LCA5, COX7C, SPEF2, EDN3, NELFCD, PPIE, MAPKAP1, TFDP1, ANKZF1, RDH13, BEND7, TRMT2B, WDR74, NPHP1, CHD7, REST, SLCO1A2, JAK1, S100A6, PLCB2, ERCC8, MMS19, SAE1, CUL4B, GMIP, QTRT2, COX7A2, MRNIP, FBL, SGO1, AFAP1L2, CD46, USP53, NT5C, MTF2, PQBP1, RBM5, DENND5A, NCSTN, ADAM9, KAT2A, KATNB1, SPECC1, TVP23C, NXF1, CA14, SKIL, SND1, RMND1, KCTD7, TANGO2, POGLUT1, RPL17, APRT, NDUFA13, CBX1, BIRC2, PITRM1, YJU2B, SCAF8, CEP164, LGI1, DCAF11, CHD1L, RPL6, HSD17B7, NDUFB9, DNAJC13, MATCAP1, GTF3C4, SCN9A, ZBED11, EIF4A1, DTYMK, CENPC, POLM, CCDC82, MARF1, DBF4, ADAMTS6, WDR4, MYO7A, WDR35, ADD1, ADAM11, CEMIP2, LANCL1, PIN1, CARS1, CTNND1, FAM111A, EXOSC1, ERMAP, PCSK6, PARP9, PHLDB1, MRPL28, CTSF, GARS1, NAA16, WWC1, RAB17, HECTD1, SH3D19, EIF3F, IWS1, NCOR1, NAPRT, SH2B1, UBE2K, NME4, ZNF552, SPG7, RAP1B, EOLA1, TAF6, PTGES3, SUMO3, AFTPH, WIPI1, ANKRD12, DEDD, CPSF7, PSMD6, NUP50, ILKAP, NT5C2, C18orf54, RABL2B, NARF, WDR26, IFI27L1, DBNL, TRPM7, PAN2, CENPX, IQCC, RPS20, ADARB1, EIF3G, MARS1, KDM2A, PACRGL, CCDC68, HSPA12A, DHRS12, PIGT, CYTH2, FAM227A, CDC25C, MCMBP, KIAA1191, NOLC1, TOP3A, CLN8, PSMC6, DPH2, FXR2, CNOT12, LAS1L, ARMCX2, MAPK12, HMGN2, CLCN6, C8orf76, PLK3, POLR3G, RBBP5, TMPRSS2, SORBS1, IDH3B, WASHC4, PUM1, ING4, MAD2L2, PNPT1, BSCL2, SLC7A7, CREB3L4, CEP162, SLC11A2, DNMT1, SMPD1, SNRNP70, DLG1, NUDT4, RAD52, HNRNPA3, AMDHD2, ARPC1B, NDUFV1, NBPF9, PUS7L, GALT, ALG1, PNPLA6, THOC7, USB1, HPS3, PLPBP, YTHDF2, COPS5, ANXA4, LARS1, C12orf57, UBE3B, KLHDC4, KMT2A, QARS1, KRAS, COPS6, AP1G1, IFT80, GNL3, MORC2, TLE1, TOM1, HELZ, PLEKHH3, ASCC2, APBA2, TGFBI, TCF25, ATP13A2, ZNF34, WTAP, P4HB, HSPA9, PTBP3, FKBP10, NIN, KPNA6, STX4, OTULIN, DCDC1, SS18L1, SEC14L1, UQCRH, MAGI2, DHDDS, PCK2, CDK11A, COPG1, LRSAM1, NDUFA10, EIF5B, PABPC4, SELENOF, BBS2, YAP1, ZWINT, MAP3K3, GABPB1, TBCD, SDAD1, RAB5IF, CYB561D2, STK40, ACSF3, TSPAN4, HNRNPM, ITFG2, COMMD6, OTUD5, MRPS11, DNAH14, NELFE, ATP5MF, CFAP410, MYO15B, ZNF35, IVD, INTS10, SSBP1, WBP2, CDK11B, PABPC1, TOP3B, RSKR, BBX, MBD4, AMHR2, DDX5, RAD9A, HDAC6, GMFB, TAF15, BCAR1, CIRBP, CPNE3, PPIA, WNK3, IMMP1L, GPS1, FBLIM1, USP7, MFF, NOB1, CSNK1G2, RPL7A, E2F4, GANAB, GYG1, TAX1BP1, EHMT2, SDHB, RPS3, COL27A1, HMCN1, CABYR, PHC3, YIPF3, RPL30, H3-3B, MAPK3, FIG4, COPB1, LCORL, SAAL1, CNDP2, PTK2B, MAP4, PLAGL1, FBXL2, ABR, KLHDC8B, ESRP1, ERI2, OCIAD1, CSAD, KIFC3, VRK3, EFHC1, PELP1, CLDN12, SEPTIN10, ARHGEF5, EPS15L1, ZNF695, MAPK8IP3, SYNCRIP, PAFAH1B1, GPX3, FARSA, ACAA1, ROGDI, HTRA2, RDH11, RABGGTA, HNRNPA1, TMEM175, HPS1, MXI1, FGFR1, NEK9, MAEA, GOLGA3, KIFBP, SCN8A, EIF3L, PRP4K, CEP290, MAPK10, ANXA5, SEMA5B, PCBP4, FAM149B1, HUWE1, FPGS, PSMA7, TTC8, IMPDH2, ZNF235, RHOT2, MICALL1, PBK, WDR18, ZNF649, PSMD4, TCF4, CCS, PRKAR1A, TMEM134, ROBO3, ARHGDIA, COL2A1, LCMT1, TMEM9, PCGF2, EHMT1, WDR45, LONP1, CNBP, GRHL1, CCDC120, UFM1, MGA, SIGMAR1, ANAPC4, ATP5MG, DHX29, ACO2, TNS2, MGST1, ZNF669, ARHGAP19, MBD1, SIKE1, DGLUCY, COPS3, MFSD11, CEP170, PHOSPHO2, PRPF40A, HYOU1, RNF31, KPNA2, COQ6, SURF2, CARF, PLPPR2, SKP2, PIN4, DNAJC27, TYW5, TSEN34, ZC3HAV1, ARIH2, NDRG4, NOAZFP, NLN, RPS12, TTF2, VAMP4, TM2D3, IFT81, RPL3, PARP14, STT3A, PCMT1, HDAC7, CLK4, TCF7, BCL9, LSS, BANP, PACS2, ATG4C, DDX55, MYL6B, NCOR2, ERBB2, MRPL24, INTS14, IDH3A, GPR108, PDZD4, ELP5, CD44, DDR1, DRP2, ZNF180, SEPTIN4, SMARCE1, DCX, ADCY9, ITPR1, NSUN4, SYTL2, NPM1, CPZ, IDUA, POR, BCLAF3, DENND4A, ZFP90, THBS3, SPATA18, C2orf92, KDM5B, ZNF484, ITPA, DHPS, RAD21, GPR162, PTPDC1, MRTFA, CAST, KNSTRN, MTCH1, ZNF638, MDH2, MIB2, SEMA4B, PCNX4, RFX5, MYRF, CAPN3, AKR1B1, ANK1, SESTD1, MUS81, DNAJC7, SLC44A3, PIGH, CLASRP, TCTN1, BRD8, NR3C2, FAHD2A, IMMP2L, GEMIN8, NUCB2, SDR39U1, NFIB, PDCD6, AKR1E2, HECTD3, ZNF37A, XRRA1, CMTR1, RNASEK, MGAT4B, ATG16L1, NBPF26, ZNF383, ETS2, ATPSCKMT, TMEM94, BCR, RPL15, TNNT2, SLTM, MRPL55, EEF1AKMT3, NDUFS2, GPATCH2L, YDJC, OBSL1, NPEPPS, AAAS, CPSF3, TCF7L2, CNOT6L, PAXBP1, NMD3, HMOX2, GIT2, CPEB3, ZNF101, ZNF292, SLC26A6, P4HA2, IMPA2, PML, RAB34, EWSR1, TAMALIN, SLC22A17, EIF4G2, SLC25A37, ANKRD13B, SLU7, YIF1A, ATP11B, RPUSD1, PRRT2, PRMT7, RPL28, UMPS, NME6, NETO2, CHMP1A, RB1CC1, RAB3IP, SORBS3, SUGP1, PRMT5, DEPDC5, ABRAXAS1, UBE2D4, LETMD1, EXOSC9, RBM39, FLNA, ALDH7A1, NFATC1, CIT, IMP4, GCNT2, MTX1
